Paper: PMC1858698
Source: Rummagene, which extracts columns of genes from supplementary tables. Genes are given as human symbols even where the study used another organism, and not in the table's order.

Column: 1744-9081-3-18.nxml--Unnamed_1
Caption: between origin and region (Table 2). The difference between S and NS foxes was **3**  Contrasts comparing the average gene expression levels in brain between groups of foxesHBE*HBBHBAHEBP1*HBEHEBP1
Genes (5): HBG1, HBG2, HEBP1, HBE1, HBZ
